Paper: PMC9939514
Gene lists read by software from the paper's tables and supplementary files (Rummagene). Names were converted to human gene symbols, whatever the organism studied; row order is not kept.

Column: Table_2.xlsx-cluster1_markers-Unnamed_0; Table_2.xlsx-cluster1_markers-gene
Caption: cells were enriched in immune response, myeloid cell activation, and myeloid cell differentiation ( **Table S2**)  Click here for additional data file
Genes (1603): A2M, ABCA1, ABL2, ACAN, ACKR1, ACP2, ACP5, ACTA2, ACTN1, ACVRL1, ADA2, ADAM15, ADAM8, ADAMDEC1, ADAMTS9, ADAP2, ADAR, ADCY4, ADD3, ADGRF5, ADGRL4, ADH5, ADIRF, ADM, ADORA3, AEBP1, AFDN, AIF1, AKAP17A, AKR1A1, AKR1B1, ALDH1A1, ALPL, ANKH, ANKRD28, ANKRD36C, ANKRD37, ANPEP, ANTXR1, ANXA1, ANXA2, ANXA6, AOPEP, AP1B1, AP1S2, AP2A2, APEX1, APLNR, APOBEC3A, APOC1, APOE, APP, AQP1, AREG, ARF4, ARF6, ARGLU1, ARHGAP10, ARHGAP18, ARHGAP29, ARHGDIB, ARID5B, ARL4A, ARL4C, ARL5B, ARL6IP1, ARPC3, ARRB2, ASAH1, ASGR1, ASH1L, ASPN, ATF3, ATOX1, ATP13A3, ATP5F1B, ATP5F1C, ATP5MC1, ATP5MC3, ATP5MK, ATP5PO, ATP6AP1, ATP6AP2, ATP6V0B, ATP6V0D2, ATP6V0E1, ATP6V1A, ATP6V1B2, ATP6V1E1, ATP6V1F, ATP6V1G1, ATP6V1H, AURKAIP1, B2M, BAG3, BAMBI, BASP1, BAZ2B, BCAM, BCAP31, BCAT1, BCL2A1, BEX3, BEX4, BGN, BHLHE40, BIRC3, BLVRA, BLVRB, BMP8B, BNIP3, BNIP3L, BOD1L1, BRD7, BRI3, BRWD1, BSG, BST2, BTF3, BTG1, BTG2, BZW2, C11orf96, C12orf57, C1QA, C1QB, C1QBP, C1QC, C1QTNF1, C1QTNF3, C1R, C1S, C1orf122, C1orf162, C1orf21, C1orf54, C2, C22orf39, C3, C3AR1, C5AR1, C5orf24, CA2, CA3, CADM1, CALCRL, CALD1, CALHM6, CALM2, CALM3, CALR, CALU, CAMTA1, CAPG, CAPN2, CAPZB, CARD16, CARHSP1, CASKIN2, CASP1, CAST, CAV1, CAVIN1, CAVIN2, CAVIN3, CBX3, CBX6, CCDC102B, CCDC3, CCDC80, CCDC85B, CCL18, CCL2, CCL20, CCL3, CCL3L1, CCL4, CCL4L2, CCL5, CCN1, CCN2, CCNL1, CCNL2, CCPG1, CCT2, CCT3, CCT4, CCT5, CCT7, CCT8, CD109, CD14, CD163, CD1C, CD1E, CD248, CD276, CD28, CD300A, CD300E, CD320, CD34, CD36, CD37, CD44, CD48, CD52, CD53, CD55, CD58, CD59, CD63, CD68, CD69, CD74, CD81, CD83, CD84, CD9, CD93, CD99, CDC37, CDC42EP5, CDH11, CDH13, CDH5, CDK4, CDKN1A, CDKN2A, CDKN2C, CDV3, CEBPB, CEBPD, CEP89, CERCAM, CFAP97, CFD, CFH, CFLAR, CFP, CHCHD10, CHD1, CHID1, CHM, CHMP1B, CHN1, CHURC1, CKAP2, CKAP4, CKB, CKLF, CKS1B, CKS2, CLDN5, CLEC10A, CLEC11A, CLEC12A, CLEC14A, CLEC4A, CLEC4E, CLEC5A, CLEC7A, CLIC4, CLK1, CLTA, CLTC, CLU, CMPK1, CNIH4, CNN3, CNPY2, COA4, COCH, COL11A1, COL12A1, COL14A1, COL15A1, COL16A1, COL18A1, COL1A1, COL1A2, COL21A1, COL27A1, COL3A1, COL4A1, COL4A2, COL5A1, COL5A2, COL5A3, COL6A1, COL6A2, COL6A3, COL8A1, COLEC12, COMT, COPB2, COPS5, COPZ2, CORO1A, COTL1, COX5A, COX6C, COX7A1, COXFA4, COXFA4L2, COXFA4L3, CPE, CPM, CPVL, CRABP2, CREB3L1, CREG1, CREM, CRIM1, CRIP1, CRIP2, CRISPLD1, CRYAB, CRYBG3, CRYGS, CSF1R, CSPG4, CSRNP1, CSRP2, CST3, CST7, CSTA, CSTB, CTHRC1, CTNNAL1, CTNNB1, CTNNBIP1, CTSA, CTSB, CTSC, CTSD, CTSH, CTSK, CTSL, CTSS, CTSZ, CUTA, CXCL10, CXCL14, CXCL16, CXCL2, CXCL3, CXCL8, CXCR4, CYB5R3, CYBA, CYBB, CYC1, CYCS, CYP1B1, CYSTM1, CYTH2, CYTIP, DAB2, DAD1, DBI, DCN, DCTPP1, DCXR, DDIT3, DDR2, DDX17, DDX21, DDX3Y, DDX5, DDX52, DHRS7, DIPK2B, DKK1, DKK3, DLGAP4, DLX5, DNAJA1, DNAJA4, DNAJB1, DNAJB6, DNASE1L3, DNASE2, DNMT1, DNPH1, DOK2, DPP7, DPT, DPYSL3, DRAM2, DST, DSTN, DTWD1, DUSP1, DUSP2, DUSP5, DUSP6, DUT, DYNC1LI2, DYNC2I1, DYSF, EBF1, EBPL, ECE1, ECSCR, EDIL3, EDNRA, EEF1A1, EEF1B2, EEF2, EFCAB14, EFEMP2, EFHD2, EFNA1, EFNB2, EGFL6, EGFL7, EHD2, EID1, EIF1, EIF1AX, EIF2S3, EIF3G, EIF3J, EIF4A3, EIF4EBP1, EIF4H, EIF5A, ELK3, EMCN, EMILIN1, EML4, EMP1, EMP2, EMP3, ENAH, ENG, ENO1, ENPP1, ENPP2, ENTPD1, ENY2, EPAS1, EPB41L2, EPHX1, EPRS1, EPS8, EPSTI1, EREG, ERGIC2, ERH, ERICH1, ERLEC1, ERO1A, ESAM, ETS1, ETS2, F13A1, FABP3, FABP4, FABP5, FAM107B, FAM114A1, FAM162A, FAM167B, FAM217B, FAM229B, FAM3C, FAT1, FBLN1, FBN1, FBP1, FBXO17, FCER1A, FCER1G, FCGBP, FCGR1A, FCGR2A, FCGR2B, FCGR3A, FCGRT, FCHO2, FCN1, FDPS, FERMT2, FEZ2, FGFBP2, FGFR1, FGL2, FHL2, FHL3, FILIP1, FILIP1L, FKBP10, FKBP11, FKBP1A, FKBP4, FKBP7, FLNA, FLT1, FMC1, FMNL3, FN1, FNIP2, FOLR2, FOS, FOSB, FOSL2, FPR1, FPR3, FRMD6, FRYL, FSCN1, FSTL1, FTH1, FTL, FUCA1, FXYD1, FXYD6, G0S2, G3BP1, GAA, GABARAPL1, GADD45B, GADD45G, GADD45GIP1, GAL, GAL3ST4, GAPDH, GAS6, GATM, GBE1, GBP1, GCA, GDI2, GEMIN6, GIMAP4, GIMAP7, GJA1, GK, GLIPR1, GLIPR2, GLMP, GLRX3, GLUL, GM2A, GMFG, GNA15, GNAS, GNG11, GNPDA1, GOLGA8B, GOLIM4, GON4L, GPC1, GPCPD1, GPI, GPM6B, GPNMB, GPR137B, GPR183, GPR34, GPRC5C, GPX8, GRM3, GRN, GRP, GRPEL1, GSN, GSTM3, GSTO1, GTF2H5, GTF3C2, GYPC, H1-0, H1-2, H2AC6, H2AZ1, H3-3A, H3-3B, HACD3, HBEGF, HCAR3, HCFC1R1, HCST, HDGF, HEG1, HERC2, HERPUD1, HES1, HES4, HEXA, HEXB, HEXIM1, HEY1, HILPDA, HK2, HLA-A, HLA-B, HLA-C, HLA-DMA, HLA-DMB, HLA-DPA1, HLA-DPB1, HLA-DQA1, HLA-DQA2, HLA-DQB1, HLA-DRA, HLA-DRB1, HLA-DRB5, HLA-E, HMGA1, HMGB1, HMGB2, HMGN2, HMOX1, HMOX2, HNMT, HNRNPA1, HNRNPAB, HNRNPH1, HNRNPR, HNRNPU, HP1BP3, HPGDS, HSD17B14, HSP90AA1, HSP90AB1, HSP90B1, HSPA1A, HSPA1B, HSPA5, HSPA6, HSPA8, HSPB1, HSPD1, HSPE1, HSPG2, HSPH1, HTRA1, HYAL2, IBSP, ICAM2, ID1, ID3, IDH1, IER2, IER3, IER5, IER5L, IFI27, IFI30, IFI44L, IFI6, IFIT1, IFIT2, IFIT3, IFITM2, IFITM3, IFITM5, IFNGR1, IGF1, IGFBP2, IGFBP3, IGFBP4, IGFBP5, IGFBP6, IGFBP7, IGSF6, IL10, IL11RA, IL18, IL1B, IL1RN, IL32, IL4I1, IL7R, INAFM1, INHBA, INSIG1, INSR, INTU, IQGAP2, IRF1, IRF7, ISCU, ISG15, ISG20, ISLR, ITGA1, ITGA10, ITGA11, ITGA5, ITGB1, ITGB2, ITM2A, ITM2B, ITM2C, ITSN1, JAG1, JAK1, JAM2, JAML, JCAD, JDP2, JMJD1C, JUN, JUNB, JUND, KANK2, KANK3, KCNMA1, KCNN4, KDELR1, KDELR2, KDELR3, KDM6B, KDR, KLF10, KLF2, KLF4, KLF6, KLHDC2, KLK4, KNOP1, KPNB1, KRR1, KRT10, KTN1, LACTB, LAIR1, LAMA4, LAMB1, LAMB2, LAMC1, LAMP1, LAMP2, LAPTM4A, LAPTM4B, LAPTM5, LARP1B, LARP6, LAYN, LBH, LCP1, LDB2, LDHA, LDHB, LGALS1, LGALS2, LGALS3, LGALS3BP, LGMN, LHFPL6, LILRB3, LILRB4, LILRB5, LIMA1, LIMCH1, LIMD2, LIMS1, LIPA, LITAF, LIX1L, LMAN1, LMAN2, LMCD1, LMNA, LMO2, LMO4, LMO7, LOX, LOXL1, LOXL2, LPAR6, LPGAT1, LRP1, LRRC15, LRRC17, LRRFIP2, LSM7, LSP1, LST1, LTB, LTBP1, LTBP3, LTBR, LTC4S, LUC7L3, LUM, LUZP1, LXN, LY6E, LY6K, LY86, LY96, LYPLA1, LYZ, M6PR, MACROH2A1, MAF, MAFB, MAFF, MAGED1, MAGED2, MAGI1, MANBAL, MAP1B, MAP1LC3A, MAP1LC3B, MAP2K3, MAP3K8, MAP4K4, MAP7D3, MARCKS, MARCKSL1, MATK, MCAM, MCL1, MCOLN1, MCRIP2, MDFI, MDK, MDM2, ME1, MEF2C, MEPE, MERTK, MEST, METRN, METRNL, METTL26, MFAP2, MFGE8, MFSD1, MGAT4A, MGLL, MGP, MGST3, MIF, MILR1, MLF2, MMP11, MMP13, MMP14, MMP16, MMP19, MMP2, MMP9, MMRN2, MNDA, MORF4L2, MPEG1, MPHOSPH10, MPHOSPH8, MPP1, MRC1, MRC2, MRPL12, MRPL15, MRPL18, MRPL33, MRPL34, MRPL4, MRPL48, MRPL51, MRPS12, MRPS21, MRPS26, MRPS6, MRTO4, MS4A4A, MS4A6A, MS4A7, MSANTD3, MSR1, MSX1, MT-ATP6, MT-CO1, MT-CO2, MT-CO3, MT-CYB, MT-ND1, MT-ND2, MT-ND4, MT-ND5, MT1E, MT1G, MT1X, MT2A, MTUS1, MX1, MX2, MXD1, MXI1, MXRA5, MXRA8, MYADM, MYC, MYCT1, MYDGF, MYH10, MYH9, MYL6B, MYL9, MYLK, MYO1B, MYO6, MZT2A, MZT2B, NAA10, NAA50, NACA, NAGK, NAIP, NAMPT, NARF, NBL1, NCAM1, NCF2, NCOR1, NDRG1, NDST1, NDUFA6, NDUFAB1, NDUFAF3, NDUFAF8, NDUFB10, NDUFB11, NDUFC2, NDUFS5, NDUFS6, NDUFS7, NDUFS8, NECTIN2, NEDD8, NENF, NES, NEXN, NFATC1, NFIA, NFIB, NFIL3, NFIX, NFKB1, NFKBIA, NFKBID, NFKBIZ, NHERF2, NHP2, NIBAN2, NID1, NIF3L1, NINJ1, NIT2, NKTR, NLRP3, NME1, NME4, NNMT, NOL7, NOTCH3, NOTCH4, NPC2, NPDC1, NPL, NPM1, NPR1, NPW, NR2F2, NR4A1, NR4A2, NR4A3, NREP, NRP1, NRP2, NT5C3A, NUB1, NUCB2, NUCKS1, NUCLEOLIN, NUDCD2, NUDT1, NUDT16L1, NUPR1, NXT1, OARD1, OAS1, OASL, OAZ1, ODC1, ODF2L, OGN, OLA1, OLFML2B, OLFML3, OLR1, OMD, OS9, OSM, OST4, OSTC, OTOA, OTUD1, OXR1, P2RY13, P3H1, P4HA2, PA2G4, PABPC1, PABPN1, PAICS, PALLD, PARK7, PARP1, PCDH17, PCDH9, PCLAF, PCNP, PCOLCE, PDCD5, PDE4B, PDE4DIP, PDGFA, PDGFRA, PDGFRB, PDIA4, PDLIM1, PDLIM2, PDLIM4, PDLIM7, PEBP1, PECAM1, PFDN2, PFKP, PFN2, PGAM1, PGF, PGK1, PGRMC1, PGRMC2, PHACTR1, PHB1, PHB2, PHF14, PHLDA1, PHLDA2, PHLDB1, PHPT1, PIK3C2A, PILRA, PIM3, PITHD1, PKIB, PKM, PLA2G7, PLAAT4, PLAC8, PLAC9, PLAU, PLAUR, PLD3, PLEC, PLEK, PLEKHA1, PLEKHA5, PLEKHG1, PLIN2, PLK2, PLOD2, PLP2, PLPP3, PLS3, PLSCR1, PLTP, PLVAP, PLXND1, PMAIP1, PMEPA1, PMP22, PNISR, PNN, PNP, PNRC1, PODXL, POLR1F, POLR2F, POLR2H, POLR2I, POLR2J, POLR2K, POSTN, PPA1, PPDPF, PPFIBP1, PPIA, PPIB, PPIC, PPIF, PPIG, PPM1F, PPP1CB, PPP1R14B, PPP1R15A, PPP1R15B, PPT1, PRAF2, PRCP, PRDM1, PRDX1, PRDX2, PRDX4, PRDX6, PRELID1, PRKDC, PRMT1, PRMT9, PRR13, PRRX1, PRRX2, PRSS23, PSAP, PSIP1, PSMB3, PSMB5, PSMB7, PSMB9, PSMC3, PTGDS, PTGER4, PTGS2, PTH1R, PTK2, PTK7, PTMA, PTMS, PTN, PTPN13, PTPN22, PTPRB, PTPRC, PTPRD, PTPRE, PTPRM, PTTG1, PTX3, PURB, PXDN, PYCARD, PYCR1, R3HDM2, RAB11FIP1, RAB13, RAB2A, RAB32, RAB42, RAB5C, RABAC1, RAC2, RACK1, RALA, RAMP1, RAMP2, RAMP3, RAN, RANBP1, RAP2B, RARRES2, RASGEF1B, RB1, RBBP7, RBFOX2, RBM25, RBM3, RBP7, RCN1, RCN2, RCN3, RDX, REL, RENBP, REXO2, RFNG, RGCC, RGS1, RGS10, RGS2, RGS3, RHBDL2, RHOB, RHOBTB3, RHOC, RIPK2, RIT1, RNASE1, RNASET2, RND3, RNF13, RNF130, RNF20, RNF7, RNPS1, RPL10, RPL10A, RPL11, RPL13, RPL14, RPL18, RPL18A, RPL22, RPL22L1, RPL23A, RPL24, RPL26, RPL28, RPL29, RPL3, RPL30, RPL31, RPL32, RPL34, RPL35, RPL35A, RPL36, RPL36A, RPL37, RPL37A, RPL38, RPL39, RPL4, RPL41, RPL5, RPL6, RPL7, RPL7A, RPL7L1, RPL8, RPL9, RPLP0, RPLP2, RPS10, RPS12, RPS13, RPS14, RPS15, RPS15A, RPS17, RPS18, RPS19, RPS2, RPS20, RPS21, RPS23, RPS24, RPS26, RPS27, RPS27A, RPS27L, RPS28, RPS29, RPS3, RPS3A, RPS4X, RPS4Y1, RPS5, RPS6, RPS7, RPS8, RPS9, RPSA, RRBP1, RSAD2, RSL1D1, RTL8A, RUNX1T1, RUNX2, S100A10, S100A13, S100A16, S100A4, S100A6, S100A8, S100A9, S1PR1, SAMD9L, SAMM50, SAMSN1, SAT1, SATB2, SAV1, SCAMP2, SCAND1, SCD, SCPEP1, SDC2, SDC3, SDCBP, SDS, SEC23A, SEC31A, SEC61B, SEC61G, SEC62, SELENBP1, SELENOK, SELENOM, SELENOP, SELENOW, SEM1, SERBP1, SERP1, SERPINA1, SERPINB9, SERPINE1, SERPINE2, SERPINF1, SERPING1, SERPINH1, SET, SETD5, SF3B6, SFRP4, SGCB, SGCE, SGK1, SH2D3C, SH3BGRL3, SH3BP5, SHC1, SHISA5, SHOX2, SIGLEC1, SIGLEC15, SKIL, SKP1, SLAMF9, SLC1A3, SLC25A3, SLC25A37, SLC25A5, SLC25A6, SLC29A1, SLC2A1, SLC2A3, SLC2A4RG, SLC36A4, SLC38A6, SLC39A8, SLC40A1, SLC5A3, SLC6A8, SLC8B1, SLC9B2, SLCO2B1, SLIRP, SLIT2, SLIT3, SMAD1, SMAP2, SMARCA1, SMC1A, SMIM10, SMIM26, SMIM30, SMS, SNAI1, SNAI2, SNCG, SNRPB, SNRPD1, SNRPE, SNRPF, SNU13, SNX10, SNX2, SNX6, SNX7, SOCS3, SOD1, SOD2, SOD3, SON, SOST, SOX18, SOX4, SP110, SPARC, SPARCL1, SPATC1L, SPHK1, SPP1, SPRY1, SPTBN1, SQLE, SQSTM1, SRGN, SRI, SRM, SRP9, SRPRB, SRPX, SRSF10, SRSF11, SRSF5, SRSF7, SSPN, SSR2, STAB1, STAT1, STK17B, STMN1, STX11, STXBP2, SUB1, SULF1, SUPT16H, SVIL, SVIP, SYNCRIP, SYNE2, SYPL1, TAC3, TAF1D, TAGAP, TAGLN, TAGLN2, TAP1, TASL, TAX1BP3, TBXAS1, TCAF1, TCEA1, TCEA3, TCEAL4, TCEAL9, TCF4, TCF7L2, TCIM, TCIRG1, TCN2, TCP1, TECR, TFPI, TFRC, TGFB1I1, TGFB3, TGFBI, TGM2, TGOLN2, THBS2, THOC2, THSD7A, THUMPD3, THY1, TIE1, TIMM13, TIMM17A, TIMP1, TIMP2, TIMP3, TIPARP, TJP1, TKT, TM2D2, TM4SF1, TM4SF18, TM4SF19, TM6SF1, TMA7, TMBIM6, TMED9, TMEM107, TMEM119, TMEM140, TMEM14A, TMEM176A, TMEM176B, TMEM185B, TMEM204, TMEM205, TMEM37, TMEM41A, TMEM45A, TMEM59, TMEM88, TMEM9, TMEM98, TMIGD3, TMSB15A, TMSB4X, TNC, TNF, TNFAIP3, TNFAIP6, TNFRSF12A, TNFRSF1B, TNFRSF4, TNFRSF9, TNFSF10, TNFSF13B, TNIP1, TNRC6B, TOMM20, TOMM40, TPI1, TPM1, TPM2, TPM4, TPP1, TPPP3, TRA2A, TRAP1, TREM1, TREM2, TRIP11, TSC22D1, TSC22D3, TSHZ2, TSPAN18, TSPAN3, TSPAN4, TSPO, TSPYL2, TTC3, TTYH3, TUBA1B, TUBA1C, TUBB, TUBB6, TUBGCP2, TUFM, TUSC1, TWIST1, TXN, TXNIP, TXNL4A, TYMP, TYROBP, UACA, UBA7, UBAP2, UBC, UBE2E3, UBE2M, UBE2S, UBE2V2, UBE2W, UCP2, UNC5B, UPF3A, UPP1, UQCR10, UQCRB, UQCRH, UQCRQ, UTP3, VAMP2, VAMP5, VAMP8, VASN, VAT1, VCAN, VCL, VDAC1, VDAC2, VEGFA, VGLL4, VIM, VMO1, VPS4B, VPS51, VSIG4, VSIR, VWA1, VWF, WDR43, WIF1, WSB1, WTAP, WWTR1, XAB2, XRCC5, YBX3, YDJC, YPEL5, YWHAE, YWHAG, YWHAQ, YWHAZ, ZBTB20, ZC3H15, ZEB1, ZEB2, ZFAND2A, ZFAND5, ZFHX4, ZFP36, ZFP36L1, ZFP36L2, ZNF331, ZNF428, ZNF844, ZRANB2

Column: Table_5.xlsx-cor_cytoscape-from
Caption: each patient evenly vary between 0.5 and 0.8 except BC2, BC3, and BC5 ( **Table S5**)  Click here for additional data file
Genes (36): APOC1, APOE, C1QA, C1QB, CAPG, CCL4, CD163, CD28, CD74, CD81, CD9, CTSB, CTSD, DAB2, DHRS7, FOLR2, GPNMB, HLA-DMA, HLA-DPA1, HLA-DPB1, HLA-DQA1, HLA-DQB1, HLA-DRA, HLA-DRB1, HTRA1, LGMN, LITAF, MARCKS, NPC2, NRP1, PLA2G7, RNASE1, SELENOP, SNX6, STAB1, VAMP8

Column: Table_5.xlsx-cor_cytoscape-to
Caption: each patient evenly vary between 0.5 and 0.8 except BC2, BC3, and BC5 ( **Table S5**)  Click here for additional data file
Genes (54): A2M, APOC1, ATP6V0B, C1QA, C1QB, C1QC, CAPG, CCL4L2, CD163, CD63, CD68, CD84, COLEC12, CTSB, CTSD, CTSL, DAB2, DNASE2, F13A1, FABP5, FOLR2, FTL, GADD45G, GPNMB, GPR34, HLA-DMA, HLA-DPA1, HLA-DPB1, HLA-DQA1, HLA-DQB1, HLA-DRA, HLA-DRB1, IGF1, ISCU, LGALS3, LILRB5, LITAF, LTC4S, LY96, MAF, MARCKS, MGST3, MS4A6A, MS4A7, NPL, NRP1, NUPR1, OTOA, PLD3, PSAP, RNASE1, SLC40A1, STAB1, TIMP2
